Paper: PMC11220018
Gene lists read by software from the paper's tables and supplementary files (Rummagene). Names were converted to human gene symbols, whatever the organism studied; row order is not kept.

Column: 41392_2024_1887_MOESM1_ESM.docx-0-Supplementary_Table_S1
Genes (18): POU5F1, MYC, PROM1, HMGCR, ACTA2, MMP2, CCND1, CD24, THY1, IL6, COL1A1, LOXL2, CXCL8, GAPDH, LOX, ELN, MMP9, TGFB1
